Paper: PMC9232165
Source: Rummagene, which extracts columns of genes from supplementary tables. Genes are given as human symbols even where the study used another organism, and not in the table's order.

Column: pone.0270547.s002.docx-0-Groups_ID
Caption: between groups at baseline, 7, 14, and 21 days of treatment, p > 0.05 (**S2 Table**)  Effect of varying doses on the bodyweight.(DOCX)  Click here for additional data file
Genes (7): BAG6 GPANK1 PRB3 WHR1 CLIC1 MSH5 C6orf47
